Paper: PMC9483803
Source: Rummagene, which extracts columns of genes from supplementary tables. Genes are given as human symbols even where the study used another organism, and not in the table's order.

Column: main.nxml--Protein
Caption: it is a serine/threonine protein kinase that plays vital roles in multiple tumor types (**Table 2**)  List of 10 proteins containing an amino-terminal MSGR sequenceGSK3βTRBV5-1CHP1DMAC1EGFL8ITGA5CCDC121NME9RAB7L1ADGRE4P
Genes (7): NME9 RAB29 ITGA5 EGFL8 DMAC1 CCDC121 CHP1

Column: mmc5.xlsx-Sheet1-Supplementary_Table_4_Result_of_the_RNA_Sequencing
Genes (93): GTF3C2 DBP EBNA1BP2 DNAJC13 TCP11L2 DEPTOR ZNF704 ZNF611 HERC6 TRPV2 ZNF383 FAT4 OAS3 SSRP1 MYLK PAX2 MMP14 FRY MARCHF2 TRIM23 CKAP2L GUCA1B PITRM1 PRR14L ATP5F1D PCBP3 SLC31A2 PDP2 CCND3 ARL4A SOX9 NAV2 ABCG1 CD274 RHBDD2 OLFM1 CCDC9B STK24 MBNL3 CLIC3 VGF NUCB2 FAM20C UQCC5 NR4A3 LURAP1L UTP11 DENND2D SEH1L S100A14 SRD5A1 KALRN EMP3 SCN4A GALNT7 C6orf132 CACYBP SLC4A8 KIAA0513 SLC6A20 CRTC1 GATA2 MAL2 LDB1 UBE2G2 SF3B3 RPP38 TRIM52 SKAP1 BIRC3 MTCL2 CDKN1A FGF9 KCTD12 RAB5B ARHGAP27 ATF3 SH3KBP1 LRRC27 SEL1L3 TES FHL1 YTHDF3 NKAPD1 ARL4D TTF2 MPP1 CFAP210 PRR19 MRPL55 BTBD3 IKZF2 CHRNB4
